Paper: PMC3361704
Gene lists read by software from the paper's tables and supplementary files (Rummagene). Names were converted to human gene symbols, whatever the organism studied; row order is not kept.

Column: srep00428-s1.xls-Dataset_3-Gene
Caption: Supplementary InformationDataset 1
Genes (59): ABCC1, APIP, AXIN2, CCND1, CDS2, CLEC18B, CMTM6, CSNK1D, CTNNB1, DDHD2, DLX5, DOCK11, ELMO1, EXOC4, FAM86B1, FCER2, FMO1, FOSL2, FOXR2, GABRA5, GNAS, H4C12, HS1BP3, IFNA7, IGFBP7, INPP5B, IQCF6, KLK9, KTN1, LEF1, LIPH, LRP6, MAPKAPK3, MFSD6L, MRRF, MSTN, NAA15, NEK11, OMG, P2RY6, PDE6H, POGLUT1, POU4F2, PPFIA2, PTGER3, RAC1, RASGEF1B, RHBG, SENP7, SLC25A23, SUMO2, SVOP, THYN1, TRIM6, TRPC5, UBE2D4, URGCP, ZCCHC18, ZNF410

Column: srep00428.nxml--Unnamed_0
Caption: **Table 1**  Top 10 most statistically significant genes identified by Haystack Analysis. Genes that are part of the canonical Wnt pathway are in bold (LEF1, AXIN2, CCND1, RAC1, CTNNB1, and LRP6). Z-scores and their respective ranks for three different siRNAs designed against these genes are displayed. Scores and ranks in the top 10% are in bold, and would be considered hits. Some z-scores are not present (--) because the library used in the screen does not contain any siRNAs designed against these genesGeneLEF1AXIN2SUMO2CCND1SLC25A23RAC1CLEC18BCTNNB1POU4F2LRP6
Genes (10): AXIN2, CCND1, CLEC18B, CTNNB1, LEF1, LRP6, POU4F2, RAC1, SLC25A23, SUMO2
